Paper: PMC6804057
Gene lists read by software from the paper's tables and supplementary files (Rummagene). Names were converted to human gene symbols, whatever the organism studied; row order is not kept.

Column: molecules-24-03619.nxml--Biological_Processes_Cluster_1
Caption: the cluster. Our clustering results are shown in Table 4 (upstream of TSS) and **Table 5**  DAVID clustering of biological processes of iM-forming genes with three or more 5hmCs within a G4/iM-forming sequence downstream relative to TSS. The statistical significance of these processes being enriched versus random gene selection is indicated by the p value shownIdentical Protein Binding(p = 0.04)S100A16SP100EMILIN1ENG
Genes (10): CTCFL DPEP1 NME4 PLCB2 S100A16 SCUBE2 SLC25A3 SP100 VAV1 VIL1

Column: molecules-24-03619.nxml--Biological_Processes_Cluster_2
Genes (5): PLCB2 S100A16 SCUBE2 SLC25A23 VIL1

Column: molecules-24-03619.nxml--Unnamed_3
Genes (5): CST3 FOXH1 PRR15L SORBS3 ZGPAT
